Source: Rummagene, which extracts columns of genes from supplementary tables. Genes are given as human symbols even where the study used another organism, and not in the table's order.

Genes (29): NFE2L2, ERG, HIC1, NR1H2, HOXD10, ARNT, SREBF1, HIF1A, GFI1, SPDEF, MITF, SP1, VHL, EZH2, PIAS1, NR1H3, PPRC1, ATF4, PPARG, RXRA, PPARGC1A, JUN, STAT1, GLI1, MLXIPL, SREBF2, RORA, STAT4, PPARA
Column: 1471-2199-15-10-S6.docx-1-A347S_URs
Caption: The results of the UR analysis are presented in Additional file **6**  Additional file 6: Table S5Upstream regulators of KLF11 and mutants  Click here for file

Genes (20): ERG, HIF1A, PPARGC1A, RXRA, HIC1, TP73, PPARG, RORA, GLI1, STAT1, ATF4, SREBF2, MITF, HOXA10, PIAS1, NR1H3, GFI1, NR1H2, NFE2L2, MLXIPL
Column: 1471-2199-15-10-S6.docx-2-486_URs
Caption: The results of the UR analysis are presented in Additional file **6**  Additional file 6: Table S5Upstream regulators of KLF11 and mutants  Click here for file

Genes (31): GLI1, KLF13, CARM1, BACH1, DRAP1, BRCA1, CEBPG, TIAL1, KLF1, HNRNPD, KAT2B, FOXN2, ZNF496, KLF3, MTA2, MAFK, ZFPM1, CBX2, NFE2, KLF7, SIX1, DLX4, HLTF, MAFF, HOXC8, NSD1, GTF2B, YBX1, COMMD3-BMI1, CTBP2, ATF4
Column: 1471-2199-15-10-S6.docx-3-EAPP_URs
Caption: The results of the UR analysis are presented in Additional file **6**  Additional file 6: Table S5Upstream regulators of KLF11 and mutants  Click here for file

Paper: PMC4049485
